Paper: PMC9628395
Gene lists read by software from the paper's tables and supplementary files (Rummagene). Names were converted to human gene symbols, whatever the organism studied; row order is not kept.

Column: 44187_2022_Article_30.nxml--Code; 44187_2022_Article_30.nxml--Sample
Caption: the total fatty acid profile except for CC3 and CC4 samples (Tables 4 and **5**)  Lipid quality of 13 commercial chips samples sold in the Tunisian marketPTC1PTC2PTC3PTC4PTC5PTC6PTC7PTC8CC1CC2CC3CC4CC5
Genes (7): HTATIP2 NCOA4 PCM1 PTCH2 RB1CC1 TRIM24 TRIM33
